Gene lists read by software from the paper's tables and supplementary files (Rummagene). Names were converted to human gene symbols, whatever the organism studied; row order is not kept.

Genes (23): STOM, LMNA, PRDX2, HBE1, STT3A, PCBP1, VAT1, ASAH1, SERPINA3, TIGD1, HBG1, MYH7, PPIB, HBB, NEFH, HBD, LAMP1, LAMP2, ARPC3, MYO1E, MYH8, HBG2, GNAL
Column: oncotarget-08-112662.nxml--Symbol
Caption: Tumor tissues from **1**  ASAH1 has the highest R2 among 601 biomarkers studiedASAH1H90B4STOMVAT1NFHPPIBLAMP2MYO1EAKP13HBEHBDLAMP1MOESSAMH1MYH8TIGD1HBBAACTMYH7LMNACO4AHBG2ARPC3CO4BCAZA1CO1A1FBW10TM236HBG1YJ005GNALSTT3APRDX2PCBP1MD1L1COR1AIGHM

Paper: PMC5762539
